Gene lists read by software from the paper's tables and supplementary files (Rummagene). Names were converted to human gene symbols, whatever the organism studied; row order is not kept.

Genes (7): JARID2, EZHIP, PHF19, SUZ12, AEBP2, MTF2, EED
Column: 41467_2019_11800_MOESM4_ESM.xlsx-Raw_Fig4_D-Unnamed_0
Caption: Source Data

Genes (9): PHF1, PHF19, EZHIP, MTF2, AEBP2, JARID2, EED, SUZ12, EZH2
Column: 41467_2019_11800_MOESM4_ESM.xlsx-Raw_FigS1_F-Unnamed_0
Caption: Source Data

Genes (5): JARID2, PRDM14, EZHIP, EZH2, PIWIL2
Column: 41467_2019_11800_MOESM4_ESM.xlsx-Raw_FigS1_H-Unnamed_0
Caption: Source Data

Paper: PMC6710278
